Paper: PMC12547622
Gene lists read by software from the paper's tables and supplementary files (Rummagene). Names were converted to human gene symbols, whatever the organism studied; row order is not kept.

Column: BMRI-2025-9777346-s004.xlsx-new2-exonic-Gene_refGene
Genes (1114): ZNF195, FEZ2, ACIN1, RNF2, KIR2DS4, MTO1, CLDND2, EYA4, POU3F3, IQSEC3, ZNF311, PREX1, C5AR2, SIPA1, RAB30, PPP1R18, ERCC6L, DLEC1, PAGE5, PDHA1, TENT5A, RIC1, NPIPB15, NCOA1, DENND11, GNAI2, CANT1, ZC3H7A, KMT2C, MMS19, LILRB3, H2BC12, KRTAP9-2, FAM171B, AACS, HNRNPA1, OR10A4, PHC2, ST6GALNAC5, FGD5, MSH4, ADAMTSL2, PXMP2, PDCD11, TMPRSS2, PSME2, ZNF844, ADGRG4, TTC27, ZNF517, TTC6, THBS1, NBPF10, GMPR2, PLAC9, MS4A7, ADAMTS12, KRTAP10-6, INTS11, SOX17, ARHGEF10L, PANX2, WHR1, TPSD1, NEK9, KRTAP4-11, RASA3, C1RL, TAF1, ARIH1, TRIM32, RPS9, MCC, TNRC6A, LILRA1, OR11H12, SLC22A11, SPDYE16, TRIM22, GPATCH4, BIRC2, ADAMTS3, ZIC2, MUC4, DLGAP4, MAP3K2, FAM120C, FN1, LRTOMT, C6orf62, CASKIN1, NUTM2G, NAA35, CPLANE1, XPO5, SYT10, SRPK1, LAMA4, DHX8, SPEN, MAP1LC3A, ZFHX4, NEDD9, TAOK2, ABL1, PCDHB11, TFRC, E2F7, SHPRH, MKRN3, OR1B1, VSTM2L, MROH8, IRF9, GTF2IRD2B, MUC3A, SLC25A31, ACSBG2, PTGIR, UTP20, MUC16, LDB2, GOLGA6L10, FRG2B, DTL, DSC3, IGSF10, ADAMTSL1, LMAN2L, MYH16, ENPP5, ADGRG1, FAM111B, SESN1, TEK, RYR1, SORCS2, LYVE1, TULP2, PSG2, XRN2, G6PC1, MACC1, KRTAP5-7, SPANXB1, SNAPC4, CPSF3, TAPT1, DAB2, FAM181A, RO60, ZBP1, MUC20, PKD1L2, PRAMEF19, RFPL1, PNMA8B, ATP1B2, YLPM1, PCSK2, SRRM4, SSH1, ABHD17A, HSPG2, GRM5, PABPC3, DBH, ATG2A, PKP3, HRNR, SBF2, KRTAP10-10, KANSL1L, NUP210, ANO9, NID2, GPR52, MX2, ZNF473, CMKLR2, SLC18A3, TAF1C, OR10G2, DNAJA2, SPATA2, TRPC3, EDDM13, AADAC, MAGEB3, KLC3, NAP1L3, AMY2B, AKR7A3, WHAMM, TTN, ANXA2, CDC23, OXCT1, LILRB4, DCDC1, RRAGB, E2F8, TPM3, SLC26A4, NXPH1, KLHL14, NT5DC3, SLC52A2, MSANTD2, CADPS, PILRA, GPNMB, ZNF551, ACVR1C, FAM149A, TPR, PIGC, OLFM4, ZNF595, NEXMIF, RFX5, KRT77, RIPK2, TSC22D1, IARS1, H2BC18, ADISSP, MGAT5, EYS, PCDHGA3, THSD7A, FBN1, COG3, CROCC, DPPA2, DNAAF9, GCGR, COL5A1, SNUPN, DNAH6, EXTL3, PLBD1, OR2Y1, HS6ST1, ANAPC5, CYLD, TENM2, TUBB8, ADGRE2, FNDC10, PAFAH1B2, OPTN, DST, CFAP43, LAMA5, KMT2A, MBD4, ALOXE3, PLXNA1, IDUA, SCUBE2, SRP68, ENAM, DBN1, WFDC8, COX7B2, HPX, CLGN, RIPOR2, SSH3, SLC12A9, KRTAP10-1, LILRA2, PPP1R12A, PIK3C2G, ADM2, INO80E, NCOR2, CELF3, WNK1, PNISR, SIL1, CNTNAP2, ZNF646, SLC24A1, HBG1, SP8, SMAD1, MAP2, ASAP1, EGF, KRT6C, SHANK1, TNXB, NDUFAB1, MESP2, NOTCH2, ZNF233, SNX19, HERC2, DRGX, SUCO, LRP2, VWF, TYRO3, MXRA5, CFTR, MYH15, PLXNB1, ZNF711, ZNF594, MPPED1, SLC19A1, OAS2, HCAR2, APOBEC3B, CASP5, ZNF341, LYPLA1, RBBP6, TEKT4, ZNF484, PRAMEF15, ACY3, GOLGA6L2, CDRT15, KCNA6, HMCN1, DFFA, ABCC2, ZNF616, PCDHGB7, HERC6, MRPS27, KSR1, MEGF10, PCDHA9, SLFN13, CASP3, JAKMIP2, ATRN, GART, OLFM2, EFCAB11, ZNF217, SCARB1, SLC35G6, SEMA6D, NUDCD1, PCDHB10, GBE1, TAS2R46, POLDIP2, AKAP9, USPL1, KIF19, SH3PXD2A, MED24, SIGLEC7, CINP, OPCML, DNER, SPIDR, TXNRD3, NGFR, NADK, KRTAP10-2, SPOP, UBR5, MLX, CDYL, AGAP6, LAMA2, HADHB, LFNG, ZNF726, LGALS9C, NFKBID, KIF1B, OAS1, CTSL, ZXDA, SLC9A2, FEM1C, ZNF729, PDZD2, RUFY2, TRAFD1, FBH1, CPNE4, ETV7, LMX1A, SLC22A14, AFG1L, KANK1, SLC17A2, SLC22A8, RRP1, RALGAPA2, CKAP2L, DBX1, SKIL, ADRB3, WLS, AOPEP, TFAP4, ENAH, OR6B2, PGM2, TNRC18, EIF4E1B, PRB1, ZNF615, ZNF66, LYN, POTEJ, NBEA, NACAD, CCDC77, YY1, CREM, PLXNA2, SH3D19, GOLGA8J, BRINP1, SHC3, PCDHB2, COL6A6, PLIN4, MGAT4A, LILRA6, ADAMTS2, CHD5, NUP98, FIZ1, CDK14, PCNX4, DMRTB1, SYNM, DRC11, OBSCN, ZNF157, ZNF90, KNL1, LIMCH1, NVL, POU3F1, MAN2A1, ADGRV1, MAP3K9, C7, MOCOS, NAGK, EVPLL, ANKRD62, AKT2, PURG, GAL3ST2, MGAM, ZNF180, ZNF92, PNPLA1, VPS13C, ONECUT2, CEACAM18, SYN3, KCNJ12, IGFBP4, SCN4A, RAI1, FREM2, FAM135B, HNRNPK, GTF3C1, FAM90A10, QTMAN, MYO7B, PTPRM, PCDHA7, SERPINA2, BOD1L2, NAV3, KIR3DL1, FNIP2, LILRA4, PCDHB16, AGAP4, CLK4, ZNF449, MAST4, IL17RC, MTPAP, TLR8, OR1K1, SHF, OR2B11, GAPT, KIAA1549L, WDR81, CDC123, PRAMEF27, OR2T4, CLRN3, CCS, TP53, HLA-DQA2, DOCK4, SCN8A, WWTR1, EI24, MED12L, LRRTM2, MRPL44, USP17L7, TEAD3, BICDL1, NFATC4, GOLGA8M, ENOSF1, CYP11B2, MAK16, XKR5, RLN1, NUP88, INSC, HYCC1, CNIH4, JCAD, KRTAP5-2, THSD4, ZNF410, LRRC32, PDSS1, ZNF234, ANKRD27, REXO5, OR6S1, USP43, ZNF443, MYO3B, SPIRE2, HEATR5A, SIMC1, PGK2, ZNF318, SCRN3, ITPR1, KIR2DS2, ASPSCR1, GOLGA6A, TRIM36, CCDC39, DCAF7, FOXC1, AK7, NANOGNB, USP17L2, PCDHB3, SPAG1, RPL21, ADCY6, COL6A3, TNFRSF13B, ATF2, TRNT1, CAGE1, IDO2, CHST1, MUC17, DDX24, FBXO21, EPHA3, ZRSR2, CXXC1, ALOX15, PCDH7, PLPPR4, HFE, IQSEC2, NDUFV3, FKBP5, ARFGEF1, ZNF292, AMIGO2, SLC35D1, CPT1B, THAP11, TUBB8B, AFF2, LRIG1, ZNF728, LRCH3, IGFN1, TRIM77, KRTAP20-4, BUD13, SIGLEC8, IQGAP1, TRIM21, ZMYM6, ACSL5, NFIL3, ZBTB16, MMEL1, BAZ1A, ZNF543, ZNF33A, ATP10D, VPS35L, NUDT10, ZNF658, GALC, ZDHHC2, BCORL1, ABHD12, CLMN, TUBA3E, ZNF461, ADH6, LAMB2, GAS1, ZBTB5, WASF1, FOXP2, PHF6, KIF26B, PRAMEF9, SLITRK2, NR5A1, RRP7A, HLA-B, CRAMP1, SLC6A16, NBPF9, DACT1, ZNF418, DCP1B, PTH2, TOP2A, HERC1, CILP2, HLA-F, KIAA1217, ZFP62, HLA-DRB1, FFAR3, KCNJ18, REG3A, FZD9, STIL, CFAP47, EXOSC7, C17orf100, NAALADL2, CLEC14A, C4orf54, PDE4DIP, ADAD2, OR5V1, UQCRFS1, PKD2, DDX11, MED15, AGAP5, PACC1, ATG2B, ZNF667, LOC112267881, ZNF208, RCSD1, G3BP1, COL11A1, KIF7, ZNF845, REV3L, MADCAM1, RNF114, SLAMF9, TIMCC, ZP4, OSBPL7, LRTM3, MKI67, CSDE1, IKZF1, NRBF2, MMP15, ASAH2, SLC4A5, PCBP4, MGAM2, PNKP, PLOD2, TEAD1, ZBTB41, FAM184A, CBARP, GSG1L, TMX3, DNAH2, IL23R, ST6GALNAC1, PCDHA2, IBTK, ZNF433, ANKIB1, SETD3, DMD, INHBA, ESX1, PLCB1, TONSL, DDIT3, CYP2F1, TBX10, GREB1, PRAMEF5, POGLUT3, IFFO2, RFPL4AL1, SLC16A3, CNST, AOAH, KMT2E, ERN1, ASTN1, ZNF853, EIF4EBP1, INPP5F, COL6A5, PRPF8, ZNF442, DMXL1, EPS8L1, ERMN, NR3C2, NCSTN, PTCHD1, CCDC60, PRAMEF8, BLTP3A, NISCH, CKM, DYNC1I1, DOCK5, FRZB, CRYBG3, TMEM178A, RDH11, TMEM158, WDR87, ZNF611, OR2T35, CNOT9, OR2T34, LRIT1, MAP7D3, DACT3, EXD3, ITGA2B, PGM5, PRPF4, ZNF490, TAF7L, NRDC, ARID3C, TUBGCP3, KRT74, EP400, SYNRG, NPIPB11, PCDH15, MINDY3, BAHD1, KLHL7, PLXNB3, COBL, UMPS, NBPF12, KRTAP1-1, OR8B3, OR4D2, SPAG17, STK16, GALNT18, RMDN3, SMO, EIF4G2, LGALS4, TMEM187, ZNF676, EAF1, FAT4, PIGA, TSC22D2, RLIM, PLCH1, UTP14A, ZNF621, SLC28A3, TAS2R19, CD80, AKAP13, ODAM, ZNF644, BICC1, SLC27A4, FASN, CD37, SLC5A12, NBPF11, LILRB1, NOTCH1, SPZ1, NUDT12, BEAN1, SLC6A13, FAM186A, NRCAM, ZNF239, ZNF184, CLASRP, LAMA3, CSMD1, DNAJC1, ZDHHC17, CPAP, TSC1, GLT1D1, TLX1, ALMS1, SCML1, SLC35G4, DIPK1A, OR10A3, NBPF15, TMC7, SGK1, MCUB, MSL1, AP4B1, MSN, ANKRD50, TSHZ2, LAMB1, ZNF160, SLC25A3, MGAT5B, IL22RA2, KCTD19, DHX37, VNN2, RASA4B, CFAP97, LGALS7B, SLC52A3, ARHGEF40, SMARCA4, LOXL2, RASSF9, ARID1A, ZNF41, MYO1H, ITM2A, SV2A, MUC5B, NUP50, TRPC4AP, FAM9C, HPS4, ZNF112, EDN2, ASCC1, HYDIN, PLIN2, KCNH5, A2ML1, AGAP9, NBPF1, FLG, GCNT2, VWA5B1, KIF13B, TNS1, SLC2A3, LACTB, TMCC1, STRBP, DYM, SSH2, ADA, TSPOAP1, RBM15B, HLA-C, NCAPG2, COL6A1, ROBO2, ADGRL2, CCDC34, PCDHB7, GAS2L3, VEZT, FLT1, LINGO2, ZNF211, UBR1, TRAPPC10, SYT5, ITSN2, KRT76, USP26, SNED1, SCX, TFIP11, HLA-DQB2, MUC2, NECAP1, RAD1, RERE, SEMA3E, ZNF598, AUTS2, SMARCA5, DDX60L, SBNO1, LILRA5, TXK, KDM1B, WASHC1, FCGBP, PNN, TSSK4, MCF2, TRIM67, TEX13A, TIPE2, EOGT, PRDM8, ZNF555, ESPN, NBPF26, CHERP, GPR32, PPEF1, PALS1, LOC102724197, KIR3DL2, ALPK3, HLA-DRB5, ZFYVE1, GDF5, KATNAL2, EFNB3, S1PR1, RYR2, DSCAML1, NET1, DYNLT3, CPT1C, EEF1AKMT1, SLC26A11, DHX34, ZNF441, HCAR3, THBD, DAXX, MSH2, MYCBP2, PRAMEF1, SVIL, CYP24A1, ACACB, PCM1, ADAM19, EDA2R, TEDDM1, MUC19, ZNF493, HAND2, ZNF860, ZNF226, PTPN12, DERL3, ZNF630, OR2T3, NOTCH2NLC, OTOP1, OCSTAMP, AHNAK2, WWC1, ARPC3, LCE1A, CUL3, KIF4B, PDPR, MAP3K15, DNMBP, WNK3, ANKLE1, NPIPB6, ATP1A2, KRTAP19-7, GIGYF1, SMYD4, CCDC150, SCN3A, RAX2, KLHL12, GNL1, TTC7A, TMEM151B, UPF3A, ANKZF1, GDPD3, GLRA2, TPSAB1, PLEKHA5, C3orf62, TYW1B, MUC6, NCDN, PLCB4, GRIN2C, RNF213, INPP5E, MUC5AC, SEC23B, KIAA0319, TBXA2R, SIRPA, TRPM7, AKR1C1, RASAL3, JPH3, PCDHB8, EEF2KMT, EFCAB5, KRT8, SPTBN4, CORO1C, OLR1, STK10, DTX2, CFAP58, POTEE, TEX14, RBM33, ACTR3B, TFDP1, HHIPL1, TMEM9, NSMF, BMP3, ZIC3, PLS3, SCAF4, ZNF609, CASS4, CNTN5, CLCA1, ZBTB25, ABCA3, FRYL, RAB2A, SKP2, TNK2, HLA-A, PHKB, RFX7, IFNB1, SERINC2, SIGLEC16, FRMD4B, CD14, USP17L10, SCAF1, UBA7, OR2J2, SALL1, ERBB4, SSTR5, PTBP3, CHCT1, SERPINA7, MAOA, MYO15B, TAPBP, CNNM2, ADGRL3, GRHL3, PTPRJ, TGS1, SERPINC1, AOX1, UNC80, PSMF1, LSM12, PRG4, SAGE1, BRCA1, MED13, STRA8, SULT1C2, IGSF22, UGT2B11, ABCC9, PSMB5, CIC, RIMS1, OR10A7, HLA-DPB1, TNFSF9, USP17L17, FAM114A1
